Source: Rummagene, which extracts columns of genes from supplementary tables. Genes are given as human symbols even where the study used another organism, and not in the table's order.

Genes (15): AKT1, ALK, AR, AURKA, BTK, EGFR, FLT1, HDAC9, IRAK1, KDR, MET, MTOR, NR1H3, OCA2, PIM1
Column: mmc1.docx-21-Family

Paper: PMC12613028
